Gene lists read by software from the paper's tables and supplementary files (Rummagene). Names were converted to human gene symbols, whatever the organism studied; row order is not kept.

Genes (6): FIS1, AIF1, TLR4, TFAM, GFAP, MFN2
Column: nutrients-16-03563.nxml-Table_2-Primary_Antibody

Paper: PMC11510108
